Paper: PMC13713499
Source: Rummagene, which extracts columns of genes from supplementary tables. Genes are given as human symbols even where the study used another organism, and not in the table's order.

Column: v1.xml-Table_3-Profile; v1.xml-Table_4-Profile
Genes (5): C2 C3 C4A C5 C6
